Source: Rummagene, which extracts columns of genes from supplementary tables. Genes are given as human symbols even where the study used another organism, and not in the table's order.

Genes (37): ADAMTS1, ANTXR2, ART3, ATOX1, B2M, BCHE, CCL14, CDH3, CETP, CILP2, COLEC11, EFEMP1, EGFR, FAM163A, FGF23, FSTL3, GABARAP, GDF15, GSN, HDGF, HPGDS, IGFBP7, ITIH2, LILRA4, NEGR1, NOTUM, NPS, NTM, PLA2G12A, PTPRD, PTPRS, RET, SFTPC, SUMO2, SVEP1, THBS2, TNC
Column: JAH3-13-e031154.nxml-Table_2-Symbol

Genes (8): CASS4, CRP, HGF, IL2RB, NPPB, PROC, PTPRS, SVEP1
Column: JAH3-13-e031154-s001.pdf-90-AGRN

Genes (8): ADH7, AGT, CCL21, DLK2, GSN, NTM, SCG3, VIM
Column: JAH3-13-e031154-s001.pdf-91-EPHA_4

Genes (10): ADH7, AGRN, ART3, CCL14, CD55, ESAM, IL2RB, LRIG3, NTN4, SVEP1
Column: JAH3-13-e031154-s001.pdf-94-Protei

Genes (10): CILP2, CRP, CST3, DSC2, EGFR, ISG15, LRIG3, NRP1, PLG, SAA2
Column: JAH3-13-e031154-s001.pdf-236-ADA_M22

Genes (10): ACAN, AIF1L, ANG, BCHE, CBR1, CTSV, FGG, FSTL3, NBL1, SAA1
Column: JAH3-13-e031154-s001.pdf-239-LYZ

Genes (10): AIF1L, DBI, DSC2, EGFR, GM2A, IGLL1, PLG, PXDN, RET, SVEP1
Column: JAH3-13-e031154-s001.pdf-242-SPON_1

Genes (10): AHSG, CT55, CTSV, DBI, EGFR, GM2A, HDGF, NCAN, PSIP1, SAA1
Column: JAH3-13-e031154-s001.pdf-263-EFEM_P1

Genes (9): CCDC126, CCL14, CD55, FBLN5, FCN2, FGF23, IGLL1, RSPO4, SVEP1
Column: JAH3-13-e031154-s001.pdf-271-Exposure

Paper: PMC10944037
